Paper: PMC4830514
Source: Rummagene, which extracts columns of genes from supplementary tables. Genes are given as human symbols even where the study used another organism, and not in the table's order.

Column: pone.0152725.s003.xlsx-Sheet1-Gene
Caption: mutation. The extractions for this set of 200 abstracts are available as supplementary information (**S3 Dataset**)  Extractions from 200 abstracts used for evaluation of the database.(XLSX)  Click here for additional data file
Genes (57): AGO1 AGO2 ATAD1 ATM BRAF BRCA1 BRCA2 CASP9 CCNA2 CDK5 CHEK2 CRP CXCL12 CYP1A2 ERBB2 ERCC1 ERCC2 ESR1 FOXE1 GSTP1 GSTT1 HRAS HSPA5 IFNG IGF1 IGF1R IGF2R IGFBP1 IGFBP3 IL6 KDR KRAS MDM2 MICA MLH1 MMP12 MMP13 MSH2 MSMB MTHFR MUTYH NOS3 PALB2 PIK3CA PKHD1 PPOX PTGS2 RAD51 SLC11A1 SLX4 SMAD7 STK11 TCF7L2 TFRC TLR2 TP53 VEGFA

Column: pone.0152725.s001.xlsx-Sheet1-Gene_Protein_name
Caption: six datasets used for evaluation in this study. BiomutaC is available as supplementary information (**S1 Dataset**)  BiomutaC dataset used for evaluation of DiMeX.(XLSX)  Click here for additional data file
Genes (57): ABCB1 ABCC11 ALCAM ANXA11 ATM BRCA1 BRCA2 CD24 CHEK2 CHRNA3 CMKLR1 CTLA4 CXCL3 CYP19A1 DNAH14 DNMT3A EGFR ERCC1 ERCC2 FAS FASLG FGF1 FGF18 FGF23 FGF5 FGF7 FGFR4 GPLD1 HIF1A ICAM1 IL10 IL6 ISX ITGA6 KLK3 KLRG2 LIFR LINS1 MAP3K1 MDM2 MMP3 MMP8 MMP9 MUC16 OCA2 PRL PRLR PTGS2 RRM1 SELP SELPLG TNF TOX3 VEGFA WHRN WWOX XRCC1
